Paper: PMC6282439
Source: Rummagene, which extracts columns of genes from supplementary tables. Genes are given as human symbols even where the study used another organism, and not in the table's order.

Column: tacs-22-1527721.nxml--Symbol
Caption: being significantly upregulated in cancer patient samples compared to those of the normal controls (**Table 1**)  Upregulated genes in pancreatic cancer tissuesSTYK1TMPRSS3ARNTL2CLDN18ANLNGJB2C15orf48C19orf33SLC4A11DHRS9CDCA7PDK4ABHD17CITGB6ITGA2FOXQ1ZG16BVSIG2CLDN23MXD1S100A6AGR2CAPN8COL11A1LEMD1SHISA2DPCR1ERO1LBSCELBLACAT1EPPK1GALNT5SDR16C5FAM150BANKRD22GPR110MMP28LINC01133TMC5VSIG1SFTA2SGPP2SFNPI3
Genes (47): GPRC5A MTMR11 TOP2A IFI27 MMP11 S100A2 DKK1 GPX2 BIK LMO3 OAS1 TFF1 EREG CKS2 SERPINB5 S100P PI3 KRT19 GABRP IGF2BP3 AOX1 NQO1 PSCA TFAP2A LAMA3 SLC2A1 SERPINB2 SLC16A3 CD55 SLPI CEACAM6 CCL20 HS3ST1 MSLN CEACAM5 AP1S3 HK2 SLC44A4 CRIP1 FXYD3 AKAP7 LAMC2 TRIM29 TSPAN8 AOC1 COL11A1 MET

Column: tacs-22-1527721.nxml--Symbol_1
Genes (49): LAMB3 MUC5AC ANXA10 PLAC8 KLK10 SFN NQO1 GCNT3 CLIC3 S100A6 CTSE ITGB6 LAMC2 CXCL5 SLC6A14 LCN2 FA2H NMU CEACAM6 CEMIP CLDN18 CXCL3 PTK6 ID1 EPS8L3 AGR2 TFF2 PDK4 IL1RN SLC16A10 PHLDA2 CEACAM1 AHNAK2 EGLN3 TMPRSS4 SCEL GPRC5A IGFBP3 TM4SF1 TSPAN1 TRIM31 ECT2 ASPM TRIM29 VILL KRT7 BEX1 MUC4 S100A14

Column: tacs-22-1527721.nxml--Symbol_2
Genes (43): EPPK1 VSIG1 ANLN SGPP2 CLDN18 AGR2 S100A6 BLACAT1 ITGB6 SFN C19orf33 ADGRF1 TMPRSS3 GJB2 ERO1B STYK1 SFTA2 ABHD17C MUCL3 SDR16C5 FOXQ1 MXD1 SHISA2 GALNT5 SCEL ANKRD22 VSIG2 ALKAL2 PI3 PDK4 MMP28 COL11A1 DHRS9 ITGA2 LEMD1 COXFA4L3 CAPN8 ZG16B SLC4A11 CLDN23 CDCA7 TMC5 BMAL2
